Source: Rummagene, which extracts columns of genes from supplementary tables. Genes are given as human symbols even where the study used another organism, and not in the table's order.

Genes (16): AIPL1 ANKRD36 CHCHD3 CSMD1 CSMD3 F13B FANK1 HYDIN KPRP OR5B3 PKNOX2 POTEF PRIM2 SATB1 SUSD4 TSHR
Column: 12935_2020_Article_1511.nxml--Gene_name
Caption: insertions to the total of LINE-1 insertions in advanced adenoma samples (Fig. 3b; Table **2**)  Non-reference LINE-1 insertions in six colorectal advanced adenomas and one adjacent tissueOR4N3POR5B3AIPL1HYDINTSHRPOTEFLINC00910FANK1CSMD3DPY19L2P1PRIM2LOC101928195F13BPKNOX2KPRPANKRD36SATB1CHCHD3SUSD4CSMD1

Paper: PMC7466817
